Paper: PMC10629394
Source: Rummagene, which extracts columns of genes from supplementary tables. Genes are given as human symbols even where the study used another organism, and not in the table's order.

Column: crc-23-0165-s03.xlsx-DEG_List_by_Population_Group-Unnamed_1
Caption: population group and focused on pathway enrichment of DEGs. We report the DEGs in **Supplementary Table S3**  Differentially expressed genes and pathway enrichment analysis comparing the 3 patient groups, EA, AA and Kenyan  Click here for additional data file
Genes (53): ACP7, ADGRG2, ALK, ANKRD45, AQP6, ATP11A, B3GNT7, C1QTNF4, CHIT1, COL19A1, CRLF1, CSTA, CSTB, DLGAP3, EPHX4, F8A3, FCRL1, FSCN1, FXYD6, GABRA3, GAREM2, HDC, HKDC1, IL1RN, KRT6C, LCN2, LUZP2, LYPD1, LYPD5, MUC4, MYO7B, NOTUM, NRG2, PAX6, PCSK1, PNLDC1, PTHLH, RBP1, RHCG, S100A7, SBSN, SHH, SLC28A1, SOX15, TGM1, TIMD4, TMPRSS4, TNFRSF13C, TRIM29, TRPM8, TUBB4A, UBASH3B, ZNF572

Column: crc-23-0165-s03.xlsx-DEG_List_by_Population_Group-Unnamed_3
Genes (88): ACTL8, ADORA1, AGTR1, ANPEP, ARHGAP36, C6orf52, CACNA2D3, CALML5, CD109, CFAP47, CHGB, CHI3L2, CIMIP5, CLVS2, CNTN4, COL11A2, CYP24A1, CYP4F22, CYP4F8, CYP4X1, CYP4Z1, DLX6, DSG3, DUX4, EPHA8, FABP7, FZD9, GAS2L2, GRB14, IGSF1, IL20RA, KCNB2, KCND3, KLK6, KRT16, KRT81, LAMC2, LEMD1, LINGO1, LRP1B, LRRC43, MALRD1, MAPK4, MESP1, MESP2, MICOS10-NBL1, MLC1, MMP7, NEFL, NKX6-1, NPHS1, NRIP3, PDZK1, PDZK1IP1, PIP, PPIF, PPP4R4, PTGES, PTPRT, PXDNL, RASSF9, RGS22, RPL17-C18orf32, SCRG1, SCUBE2, SERPINA1, SERPINA3, SERPINA6, SERPINB5, SHC4, SIAH3, SLC18A2, SLC1A1, SLC25A48, SLC40A1, SRI, STEAP4, SUB1, SYNPO2L, TMEM26, TMEM47, TNFRSF19, TPH1, TTYH1, UGT2B11, XAGE2, ZNF385D, ZNF587B

Column: crc-23-0165-s03.xlsx-DEG_List_by_Population_Group-Unnamed_4
Genes (193): AARD, ABHD12B, ACP7, ACTG2, ACTL8, ADD2, ADGRG2, ADORA1, ADORA2B, AGTR1, ALDOC, ALX3, AMD1, ANGPTL4, APCDD1L, ARHGAP36, ATP11A, ATP6V1C2, B3GNT5, BDNF, BLACAT1, BMPER, C1QL4, C2CD4D, C3, C3orf80, CALB2, CALML5, CAND2, CCDC187, CDHR1, CDKN2A, CGREF1, CHI3L1, CHI3L2, CHRDL2, CHST3, CHST4, CHST6, CNTN5, COL19A1, COQ3, CRLF1, CSTB, CTAG1B, CYP1A1, DDIT4L, DGKI, DMRTA2, DNER, DSG3, ELOVL4, EMILIN3, EXTL1, FAM135B, FBN3, FOSL1, FOXC2, FSCN1, FXYD6, FZD9, GABRB2, GAL, GALNT5, GPR161, GRB14, GRIA1, GRIK1, GRIN2A, GSDMC, HDC, HMGA2, IL1B, IL1RN, IL34, IMPA2, INSYN2A, INSYN2B, ITGB8, KCNK17, KCNN4, KCNQ4, KLK5, KLK6, KLK8, KRT16, KRT17, KRT6A, KRT6B, KRT81, KRTCAP3, LAMC2, LCTL, LEMD1, LPO, LRP1B, LY6E, MAPK4, MELTF, MICOS10-NBL1, MLC1, MMP9, MPZL2, MRPS30, MUC16, NANOS3, NCCRP1, NCMAP, NDRG1, NKX6-1, NOTUM, NPM2, NPY4R, NRG2, NSG1, ODC1, OPRK1, P2RX6, PCDH8, PCSK1, PCYT1B, PGBD5, PHF24, PI15, PIP, PLA2G4A, PLP1, POU4F1, PPIF, PTCHD4, PTGES, PTGS2, PTHLH, PTPRU, PTPRZ1, QSOX1, RARRES1, RASGEF1C, RBP1, RDH10, RGMA, RGR, RGS22, RHCG, ROPN1B, S100A1, S100A2, SBSN, SCRG1, SEC14L4, SERPINA3, SERPINB2, SERPINB7, SEZ6L, SFTPD, SHC4, SHISAL1, SIX3, SLC16A1, SLC16A10, SLC22A16, SLC26A2, SLC28A1, SLC6A14, SLCO3A1, SLPI, SNX22, SNX32, SOX8, ST6GALNAC5, STAG3, TBX19, TENT5A, TGM1, TLCD3A, TM4SF1, TMEM100, TMEM139, TMEM26, TNFRSF21, TRIM29, TRIM67, TRPM8, TRPV3, TSPAN5, TTYH1, TUBB4A, UBASH3B, USH1C, USP2, VAT1L, VGLL1, XAGE2

Column: crc-23-0165-s03.xlsx-DEG_List_by_Population_Group-Unnamed_5
Genes (29): ACTL8, ADORA1, AGTR1, ARHGAP36, CALML5, CHI3L2, DSG3, FZD9, GRB14, KLK6, KRT16, KRT81, LAMC2, LEMD1, LRP1B, MAPK4, MICOS10-NBL1, MLC1, NKX6-1, PIP, PPIF, PTGES, RGS22, SCRG1, SERPINA3, SHC4, TMEM26, TTYH1, XAGE2

Column: crc-23-0165-s03.xlsx-DEG_List_by_Population_Group-Unnamed_6
Genes (32): ABCA12, ACVR1C, ALOX15B, C1orf167, CACNA2D3, CCDC13, CHGB, CLVS2, CORO6, CST2, CYP4F8, CYP4X1, CYP4Z1, F8A1, GADD45G, MUC19, PARM1, PGLYRP2, PON3, RHOBTB3, ROBO2, ROPN1L, SCGB3A1, SERHL2, SERPINA1, SHROOM1, SLC40A1, SOWAHA, SYNPO2L, THPO, UGT2B11, UNC5A

Column: crc-23-0165-s03.xlsx-DEG_List_by_Population_Group-Unnamed_8
Genes (10): ABCA12, C1orf167, CCDC13, MUC19, ROBO2, ROPN1L, SCGB3A1, SHROOM1, SOWAHA, UNC5A
